Paper: PMC5637318
Gene lists read by software from the paper's tables and supplementary files (Rummagene). Names were converted to human gene symbols, whatever the organism studied; row order is not kept.

Column: 13058_2017_905_MOESM7_ESM.xls-Table_S5_Antibodies_used-Unnamed_0
Caption: mill and tissue protein extraction reagent (50 mM Tris, pH 8.5, 138 mM NaCl, 2.**7**)  List of antibodies used for RPPA-based profiling. (XLS 30 kb)
Genes (34): ARG2, ASL, ASS1, CAD, CPS1, ERBB2, FASN, FH, GAPDH, GLS, GLUL, GOT1, GPT2, IDH1, IDH2, LDHA, LDHB, NAGS, ODC1, PCK1, PCK2, PDP1, PGR, PHGDH, PKM, PSAT1, PSPH, SDHA, SHMT2, SLC1A5, SLC2A1, SMS, SREBF1, STARD10

Column: 13058_2017_905_MOESM7_ESM.xls-Table_S5_Antibodies_used-Unnamed_1
Caption: mill and tissue protein extraction reagent (50 mM Tris, pH 8.5, 138 mM NaCl, 2.**7**)  List of antibodies used for RPPA-based profiling. (XLS 30 kb)
Genes (39): ACACA, ARG2, ASL, ASS1, CAD, CPS1, ERBB2, ESR1, FASN, FH, GAPDH, GCK, GLS, GLUD1, GLUL, GOT1, GPT2, IDH1, IDH2, LDHA, LDHB, NAGS, ODC1, PCK1, PCK2, PDHA1, PGR, PHGDH, PKM, PSAT1, PSPH, SDHA, SHMT2, SLC1A5, SLC2A1, SLC7A5, SMS, SREBF1, STARD10

Column: 13058_2017_Article_905.nxml--Target
Caption: expression was treated as a continuous variable (Additional file 4: Table S2). Out of **3**  Protein targets significantly associated with recurrence-free survival (RFS)SHMT2ASCT2GAPDHFHCADPKM2
Genes (6): CAD, FH, GAPDH, PKM, SHMT2, SLC1A5

Column: 13058_2017_905_MOESM4_ESM.xls-Table_S2_Cox_OS-Unnamed_0; 13058_2017_905_MOESM4_ESM.xls-Table_S2_Cox_RFS-Unnamed_0
Caption: hazard regression models and protein expression was treated as a continuous variable (Additional file **4**)  Univariate Cox proportional hazard regression models of OS and RFS. (XLS 33 kb)
Genes (32): ARG2, ASL, ASS1, CAD, CPS1, FASN, FH, GAPDH, GLS, GLUL, GOT1, GPT2, IDH1, IDH2, LDHA, LDHB, NAGS, ODC1, PCK1, PCK2, PDP1, PHGDH, PKM, PSAT1, PSPH, SDHA, SHMT2, SLC1A5, SLC2A1, SMS, SREBF1, STARD10
